Gene lists read by software from the paper's tables and supplementary files (Rummagene). Names were converted to human gene symbols, whatever the organism studied; row order is not kept.

Genes (7): MT-CO2 MT-CO3 MT-ND1 MT-ND2 MT-ND3 MT-ND5 MT-ND6
Column: 13258_2019_Article_817.nxml--Selection
Caption: of the cytochrome c oxidase and six subunits of the NADH dehydrogenase complex (Table **1**)  Genes identified under relaxation and intensification when different branches are tested with RELAXRelaxationCOX2COX3ND1ND2ND3ND4lND5ND6Intensification

Paper: PMC6560226
